Paper: PMC8836138
Source: Rummagene, which extracts columns of genes from supplementary tables. Genes are given as human symbols even where the study used another organism, and not in the table's order.

Column: ijms-23-01535.nxml--RNA
Caption: down-expressed (Table 1); and 45 protein-coding mRNAs, 4 lncRNAs, and 2 mitochondrial tRNA (MT_tRNA) (**Table 2**)  Protein-coding mRNAs, lncRNAs and mitochondrial tRNA over-expressed in PD subjects compared to controls (padj ≤ 0.05 and |FC| ≥ 1.5)SPTBSMOXP2RY1MPOVWFAC132872.2CTDSPLPLXNB3CD9SPXTRIM58MMRN1PARD6GFAXDC2AC093849.4CRYZL2P-SEC16B
Genes (15): ADAMTS2, AQP10, CA1, CEACAM8, EPB42, EPGN, FIGN, IL1R2, ITGA2B, ITGB3, MAOB, MAP1B, MT-ND5, MYL9, PPBP

Column: ijms-23-01535.nxml--RNA_1
Genes (16): ALAS2, ARG1, CEACAM6, CMTM5, COL4A2, DMTN, LCN2, OSBP2, PCSK6, PRKAR2B, PROS1, RNF11, SAMD14, SAP30, TRHDE, XK

Column: ijms-23-01535.nxml--RNA_2
Genes (14): CD9, CRYZL2P-SEC16B, CTDSPL, FAXDC2, MMRN1, MPO, P2RY1, PARD6G, PLXNB3, SMOX, SPTB, SPX, TRIM58, VWF
